Paper: PMC12197951
Gene lists read by software from the paper's tables and supplementary files (Rummagene). Names were converted to human gene symbols, whatever the organism studied; row order is not kept.

Column: Table4.xlsx-TableS4_GenesDifferentialExpres-Table_S4_List_of_2_253_differentially_expressed_genes_between_ACP-B_and_ACP-A_clusters_obtained_by_DESeq2_analysis
Genes (1240): SYNE1, CFAP184, NTSR2, HYDIN, TMEM200C, C1QL2, ESRRG, SYT11, AHCYL1, PCSK1, DACH2, TMPRSS5, RHPN2, ZCCHC18, NLRP1, CIMIP2C, SLC25A18, SCD5, SPEF1, KCTD4, OFD1, BAALC, PSD2, CFAP54, PCDHGA5, NES, DNAAF3, MORN3, LMO3, PCDHA13, SLC24A4, VSTM2L, ADCYAP1R1, COL7A1, ATP13A4, HPS3, PCDH17, CNTN5, PABPC5, PCDHA2, MMP23B, KCNQ3, GPHA2, CMTM5, TMEM255A, PEG3, SNAP91, GPR88, MBP, SLC14A1, CATIP, PPP1R3C, FNDC7, SOX3, SH3BGR, COL5A1, ENO4, RYR1, MLC1, GRIK2, PCDHGC5, NLGN3, NSG2, NAA11, ERICH3, TSPAN11, NLGN1, TOGARAM2, GRAMD2A, FAM229B, DNAH12, VAT1L, PCYT1B, RGS22, SLCO1C1, ATP1B2, CTNND2, SOX7, SAMD4A, LGALS9C, MATN2, CCNI2, RLBP1, WDR49, SIX4, NGF, HOATZ, TPPP2, RIT2, GCK, KCNE1, BPIFB1, NRCAM, GPRC5B, SLC22A4, PNMA8B, LGALS9B, CRABP1, SRARP, ANOS1, DDX11, NRXN2, ABCA3, RAMACL, RNF19A, PREX2, TPST1, RND2, TNFSF15, PCDHGB1, HAPLN2, SFRP1, GPR37L1, ASTN1, CDC42EP4, MEDAG, CADPS, LRRC18, SCRG1, MTTP, TMC1, P2RY1, PCDHAC1, RGMA, PLPP7, CFAP141, DNAI2, PHEX, PALM3, ESPNL, ITGA7, CMYA5, GALNT17, NTRK3, FXYD2, EFR3B, NEXMIF, RFX4, PGGHG, COL20A1, ALDOC, PCDHA8, GPR75, ADGRL3, CCL13, MOG, LFNG, CERS1, PURG, ATP1A3, PROB1, SLC5A5, DNAH2, ATP1A2, CFAP61, PCDHGA7, SNCA, VWA3B, SRPK3, KCNIP3, AGT, CCDC89, EXTL1, DENND2A, AZGP1, CRB2, LGI1, PTPRN2, NTRK2, SLC6A6, ABCA2, C2orf72, SLC39A12, SLC6A9, DSCAM, BMP5, PNMA2, PRRX2, PRAP1, CPE, C7orf78, SCGB1D2, APLN, BRINP2, GRM5, CFAP97D2, CALML6, NPAS3, ADGRA1, PCDHA11, ZCCHC24, PCDHGB2, EFEMP1, KIAA0408, HTR2C, RIPPLY3, LRP1B, ARHGEF19, FHL1, MCOLN3, CHST9, CFAP107, TPPP3, MYH7, PRSS54, MAP4, NEK5, CDCA7, NAP1L3, SUSD5, CFAP45, CPEB1, FTCD, KHDRBS3, DAO, DNAI3, CAP2, DGKG, RALYL, FAM131B, STMND1, CCDC81, KLHDC8A, PLPPR5, KIAA2012, PCDHGA6, C6, CSMD1, SHC3, ODAD4, GRB14, AGBL4, GABRG3, VWA3A, RIBC2, OSBPL11, C1orf141, EGF, LRRC9, HPR, TNR, CFAP221, SYNDIG1, CACNA1E, TMEM59L, PRR32, COL9A1, LOC124906010, ENKUR, GPR135, SOX8, OLIG1, HIPK2, ROM1, CNTNAP5, MYT1, PIEZO2, LTF, RNF182, LMO2, TP73, SEPTIN3, OTOGL, SAMD15, HEPN1, PRR18, GUCY1A2, BTBD17, PLCH1, HORMAD2, KIAA1549L, LYPD1, TNIK, IGSF11, COBL, ARMC3, MEGF11, C4orf50, LRRC2, RAB6B, NYAP1, AQP5, CP, ADGB, IGIP, LYNX1-SLURP2, ACTC1, HSPB6, RASGEF1A, DGKB, PSAT1, NRXN3, AKAP6, RTL9, DRC9, ROPN1L, FAIM2, HSPA12A, PRSS22, GLRA2, GLDC, SLITRK2, PLIN1, CLU, GLRB, NTN1, PCDHGB7, GATM, KCNA2, CADM3, MEGF10, FEZF1, PHACTR3, NPTXR, SYBU, NEK11, GRIK3, SPRY1, ACY3, BAIAP3, CABCOCO1, NME5, LOC728392, RAD21L1, S1PR3, EFCAB12, JAKMIP2, DBX2, GATA6, KCNN2, PALS2, APLNR, PCDHGA2, CFAP126, BCAS1, DLK2, GLUD2, PDE8B, DISP2, PLAAT3, FAM168A, CARTPT, SLC38A3, ASPNAT, C11orf87, MAPK4, DIRAS2, RAB3IP, PCDHA7, TTYH1, DYNLRB2, CADM2, RMI2, FBLN1, MYZAP, OSR1, EXOC3L4, IGSF9B, C1QL1, RASD1, KNCN, SPAG6, GALNT14, RAB30, UNC79, REEP2, THSD4, RASGEF1C, KLHL14, WNT8B, PPP4R4, ODAD1, TOX, GPM6B, KNDC1, C8orf34, CACNA1A, SMOC1, GULP1, CYP46A1, GRID1, LIMCH1, SYT9, P2RY12, PCDHA4, TMEM74, DNAJC6, ASRGL1, EDARADD, PCDHGA8, DAAM2, THBS4, KCNK15, MORN5, TMEM232, TNFRSF18, PSRC1, CFAP161, NR2E1, JAM2, NGEF, MDGA2, CNTN4, SHISA7, ADCY8, NDRG4, CCDC170, IQGAP2, SCRN1, MAG, TRABD2B, PPP1R17, GBX2, GLT8D2, TTLL9, PDZD4, CLIP3, ARSF, B4GAT1, COL6A3, CCDC160, MRAS, POU3F2, FAM181A, GRID2, GRIN2B, CNDP1, MOBP, TRIM9, MDK, CNGA3, WSCD1, IL17D, IL17RB, VAX1, NMBR, CEND1, HAPSTR2, S100A1, CRLF1, CAPS, DNAI1, TMEM231, CAPN5, PCDHA9, PCDHA1, IGSF5, LRFN5, LHFPL3, ARX, CNTNAP4, DCX, APLP1, NOL4, SH3GL2, C10orf105, LIX1, COL21A1, SHISA4, DDAH1, NTNG1, CTNNA2, RGS9, HPCAL4, TMEM151A, ARHGEF28, NWD1, CFAP99, DTX1, CFAP91, BRINP3, POU3F3, CYP2U1, IGDCC4, C9orf50, CFAP251, NIM1K, CAB39L, GHRH, NRG3, FAM81B, TF, LMNTD1, CFAP43, NACC2, SLC23A3, SERPINI2, ANKRD66, UNC80, PCDHA3, ARHGEF26, PCDHA10, HMCN1, VSX1, SCN9A, FOXD2, PCDHGA12, FSTL5, USP2, CFAP77, ALDH1A2, DTNA, SALL4, SLC9C2, DNAI7, SYN3, SOX10, DPYSL3, PCDHA12, EYA1, PCDHGB6, SERPINA3, CAPN13, ACBD7, STK32A, MPP2, MLF1, COL22A1, FAM47E, CPZ, ZBTB47, SYT16, KLF15, GABRG1, BRINP1, PPM1E, LUZP2, ST8SIA5, LRRC4C, DMD, VWA5B1, TRIL, DPF1, SYNM, FLRT1, PMP2, ISL2, CX3CR1, GFAP, CLDN10, KCNA1, MAN1C1, USH2A, PLA2G2C, NCAM1, PADI2, P2RX6, PLCXD3, PDE1C, CNR1, PPP1R1B, EFHB, ADORA1, SPTSSB, CALB2, SCHIP1, CIMAP3, SLC1A2, SLITRK3, CNTNAP1, MASP1, CLCN4, CNTF, SYT6, MT1M, MEOX1, LASP1NB, PCDHGA1, TMEM132E, ADGRB2, DCDC2, ZMYND12, FAM171B, HAP1, OGFRL1, ANKRD45, FSD1L, AKAP19, RGS6, NOVA1, CIMIP6, TMEM47, ST8SIA6, SOWAHA, SPMIP6, TEX26, SPECC1, PKNOX2, CXXC5, AK7, CFAP46, CTXN1, CFAP53, PAMR1, WDR93, RHEX, VWC2, SPINK2, ZMYND10, CA9, ZHX3, SHOX, SPAG1, OBSCN, PLA2G5, LRRC73, ARPP21, GPD1, ZBBX, ADM2, NCALD, PGAM2, PPP2R2B, GDA, ADH1C, PON2, RPE65, GAREM1, BCHE, PEX5L, TULP1, CADM4, RBM24, SLAIN1, PAX6, FADS2, MYL3, CLDN5, HACD1, CBS, MAGI2, SERP2, HHATL, LRRC43, FRMPD2, TESMIN, CNKSR2, PABPC1L2A, ATRNL1, SCIN, RPH3A, BCL11A, DPYSL2, TCEAL7, ZNF365, COLGALT2, DNER, MRO, TEKT1, MMP16, SLC35F1, MAP6, ITM2C, MCF2, SHISA9, LRRN3, TTLL7, CPXM1, DNAH7, OPALIN, NKAIN2, KCNJ11, FBXL16, ABCD2, ZNF474, UCHL1, CCDC9B, PTCHD1, TRPM8, TMEM52, PCDHGA4, DRC1, GPR162, SPATA17, VSTM2A, FCGBP, OSTN, LINC02798, KCNA5, CCDC74B, GABRQ, PIRT, FLACC1, TJP2, LGI3, DNAAF8, LMOD1, RIIAD1, LRRC17, RAB7B, ATP6V0E2, DPF3, RSPH4A, ZDHHC15, CHST6, PRUNE2, ACTN2, RIPPLY2, SMOX, ZNF475, IQUB, TTC9B, B3GALT2, ANK2, QKI, TSTD1, TTC34, LIFR, FAM187A, GRAMD2B, DTHD1, SLC22A17, CIBAR2, BNC2, USP46, KCNJ9, LHX2, TUBB4A, TMEM178B, CORO2B, FADS1, L1CAM, C7orf57, ACOT1, PCDHGB3, ALDH1L1, NDP, FAM181B, SYT4, SLC6A4, KCNQ2, MAP3K7CL, SCD, SLC51B, CDH4, CFAP58, EBF3, CIMIP5, C2orf80, GRIA2, TRPC5OS, B3GAT1, KCNE5, CAPN9, FRMPD3, TMOD2, GABRB1, DNAH9, LRAT, C1orf87, ECM2, PCOLCE, DOCK3, FRMD3, CFAP210, KCNJ16, DSEL, DNALI1, CPT1C, SOX2, FAM107A, GPM6A, EBF2, VSIG1, RNF180, SCT, DNAJC12, CCDC190, DEFA5, SLC30A3, SPARCL1, SORCS3, FABP7, MTARC1, SLC4A4, ABAT, NDRG2, BLM, NALCN, CFAP52, FAM216B, TPPP, RPS6KL1, GNAO1, KCNH2, KCNA6, ENTREP1, CFAP100, ITPK1, DCLK1, CLEC18B, COX4I2, SPOCK2, SOX1, COL6A6, SLC15A2, RAMP1, PHYHIP, ZCCHC12, CFAP65, LRRC74B, MAP1A, CENPK, SCG3, SALL1, ADARB2, GAP43, PRDM6, PCDHGA3, C1orf94, KBTBD11, H2AC15, ZDHHC22, LRRC4B, PLCD3, PCDHA6, CPNE6, LAMB1, CXCL3, ASTN2, PLPPR4, DRC8, KLHL32, ANO5, GRIA1, DPYSL5, SATB2, ITPRID1, POPDC1, APC, KY, ACHE, GPR19, SALL3, WDR17, PACSIN1, PABPC4L, FOXL1, RNASE3, RAB39B, MYRIP, TTR, TIMP4, CNIH2, TEX15, HSPB8, NFASC, PACRG, FGF2, KIF6, AK1, SGCG, SOX6, JAKMIP1, LYNX1, GRIP2, MMD2, NOS1AP, BCO2, SNORC, FABP6, GPR17, KIF19, KCNMB4, C10orf67, CACNG7, PTCHD4, MFAP3L, RTN1, VASH2, HES6, CDHR4, MEX3B, SORCS1, KIF1A, CRB1, FLNC, MAMLD1, TMT1B, CHI3L2, MTURN, RNF112, ETNPPL, LSAMP, PDE5A, WWC1, SNTA1, KCND3, C1orf226, ILDR2, FGF12, CFAP96, STYXL2, CA10, NEBL, NEFM, FMN2, KCNN3, KIAA0319, DYNLT5, HPSE2, SCN7A, PDE4B, EFHC2, FEZ1, DNAAF19, STMN4, HCN1, PRLHR, TNNC1, MDH1B, MAOB, SNPH, DNAH6, CYP4F11, DRP2, CAMK2N2, C10orf90, C11orf97, DRC7, ROR2, RND1, ZIM2, B4GALNT1, PAH, DACT3, STXBP5L, GRIA3, CFAP300, DNAH5, ITPKB, PCDH10, PCDHGB5, PRKD1, PRDM16, CCBE1, CRYAB, KCNB1, ARNT2, DNMT3B, ID4, C1orf198, GSG1L, FBXO2, EPCIP, DYDC2, FGF1, CSMD3, NKAIN4, SYTL4, NKX3-2, BCAN, PCDHGA9, SPX, MTSS2, GFRA2, S100B, SLC47A2, APC2, FOXA1, NACAD, ELFN2, SORBS1, LRRTM4, GET1-SH3BGR, ELAVL3, SEC11C, PLEKHB1, CFAP206, FAM13C, LRRC55, SLC7A11, UST, PCDHGA10, CACNG8, TSC22D4, DGKI, KCNJ5, ATOH8, GPR158, RGS11, MT3, PNMA8C, OMG, DNM3, PCDHAC2, GALNT8, CCDC85A, SSPN, FOXJ1, GMNC, PDE4DIP, HS6ST3, MEGF6, TUBB2B, KLHL4, ADRA1A, EEF1AKMT4-ECE2, LGI4, GRIN2C, BBOX1, PLXNB3, TMEFF2, ECE2, KCNJ15, ZEB1, SOX5, METRN, DNAL1, LMNTD2, KCTD8, RADX, ENTPD2, GLI3, SMIM45, ATP13A5, PRTFDC1, TUBB1, FIGN, PLCB1, NCAM2, DRC2, PHLDB2, VSIG2, DRC10, ZNF521, CAPSL, TTBK1, CFAP90, FA2H, GAS2L2, SIX1, F7, ATCAY, FAM133A, OSR2, SDR42E2, RYR3, SYN2, NCAN, CCDC163, CHDH, PLA2G2A, TNMD, SCN4B, RIBC1, NKX2-2, CLIP2, EFNA5, SLC13A4, PCDHA5, SLIT1, CCDC40, FUT9, MAP3K19, BHLHE22, SOX21, PCDHGA11, SNAP25, PCDHGC4, CDH2, CLVS2, GRIN2A, B3GALT1, PLP1, SLC7A5, C3orf70, SIX3, CYSLTR2, DNASE1L3, VAV3, DAW1, LRRN2, IFT70A, TMEM132B, WASF3, LRRC34, OLIG2, GABBR2, SLC8A3, MTCL3, RAB41, MAPT, GNG3, ANKFN1, RHOBTB3, GYG2, CFAP47, SIX2, RFTN2, FAM169A, ACSL6, TRIM31, MYLK3, PAX9, SHC4, MPDZ, ITGB8, SNAI2, GAST, MGST1, FGD5, SEC14L2, MEOX2, CCDC184, PAPPA2, MAL, PPFIA2, AMER2, LRIG1, RET, MYO16, FRMD5, ERBB4, JPH4, AMOT, ELMOD1, SLC24A2, SLC4A8, VGF, KCNG1, RTP5, HSD17B6, CKB, IL12RB2, LRRTM3, SPATA22, SCN1A, PHKG1, TMEM163, PHLPP1, KCNIP2, DOK5, HMGA2, ENHO, TYRO3, ADCY2, RNF157, PPP1R1C, KIF5A, CRABP2, LONRF2, B3GAT2, ASCL1, PCDHGC3, ANO9, PIPOX, LRRC8A, CDH20, SCN3A, CAMKV, ARRDC4, RTP1, TWIST1, LRP2BP, TMIE, ADIG, DPP6, GPT, GNG13, PCDH9, ST8SIA1, CTXND1, DCLK2, DNAAF6, RASL12, MARCHF3, KIF5C, NTF4, HEPACAM, NTF3, GABRA2, SLC22A16, RBP7, KRTCAP3, RGN, CGB7, RSPH1, CNTFR, NRXN1, SYT14, IL13RA2, CFAP74, PCDHGB4, GSX2, VXN, NOVA2, UBXN10, SFXN5, TLCD4, KCND1, CFAP276, AKAP14, IQCK, MYBPC1, SALL2, PCDHB4, MAP1B, MLIP, GPR78, TCF21, LRRC71, SPOCK3, SPA17, TMC3, PRKCA, POU3F4, UCP1, HOGA1, ZDHHC14, PAQR6, CCDC181, CDH10, PLAAT5, CNTN2, GLIS3, PYGM, AQP4, GDF1, PHYHIPL, CFAP263, HELLS, NXPH1, GALNT15, BMPR1B, CCDC13, FAM135B, GDPD2, C6orf118, GALNT16, KCNJ10, PPIL6, MYOM1, FAM184A, DNAI4, CSPG5, HS3ST1, PEA15, LOC441239, PTPRZ1

Column: Table4.xlsx-TableS4_GenesDifferentialExpres-Unnamed_1
Genes (1238): S1PR3, CLU, SHISA9, ARX, GLRA2, SYTL4, TRIL, C2orf80, PADI2, SMOX, GRM5, DGKI, C9orf50, ZMYND10, CENPK, TRIM31, DLK2, SOX1, CXCL3, BRINP2, IL17D, OFD1, COL7A1, SERP2, PCDHA7, SLC24A4, FOXJ1, KIAA0319, SLC9C2, JAKMIP1, CNR1, PLA2G2C, PLP1, PHEX, CNTN5, RIBC1, FAM133A, CLIP3, SPA17, SMOC1, ETNPPL, RSPH4A, CIMAP3, FABP7, KCNA6, LONRF2, PCDHGC5, HS6ST3, PURG, PPP1R1B, PTPRZ1, TTBK1, ITPK1, CMTM5, TULP1, MRAS, LMO2, HPCAL4, ATCAY, TMEM200C, SPAG1, SHC3, NDP, CTNND2, NEK11, SCG3, ODAD1, DNAAF3, PGGHG, SOX3, C8orf34, ENTPD2, B4GAT1, AKAP19, ST8SIA1, DISP2, PCDHA3, FAM107A, SNAI2, OBSCN, RTP5, CFAP54, PNMA2, IQCK, PAH, CADM2, PSAT1, PCDHGA5, CFAP99, SCN3A, CACNG8, MGST1, GRIN2B, PCDHA11, FBXL16, STMN4, MLF1, ARHGEF28, MATN2, PCDHGB1, LMOD1, EFNA5, FAM81B, MAP4, RNF19A, CFAP77, PDE5A, FOXL1, HACD1, P2RY1, NEFM, EFEMP1, CFAP263, STMND1, ADH1C, C1orf141, ATP1B2, C1QL1, HMCN1, ADGRL3, PRKCA, PCYT1B, PCDHAC2, NOL4, CIBAR2, NTN1, ARSF, EGF, SIX3, LRRC55, SCD, SLC13A4, LRRN2, JAKMIP2, TMT1B, LHX2, RAB3IP, SLC47A2, SHC4, SLC35F1, TMEM163, NCALD, OMG, STK32A, MBP, GABRB1, FSTL5, KCNG1, RHEX, FAM181A, ACHE, TMEM178B, CPEB1, PLA2G2A, GPR19, CADM3, MEOX2, PRUNE2, CADPS, LYNX1-SLURP2, CAPS, PRDM6, CADM4, DTHD1, PPFIA2, PCDHGA4, TPPP3, CFAP107, LRRC43, DCDC2, C3orf70, PEX5L, SYT6, CIMIP2C, B3GALT2, HORMAD2, ZHX3, SCN9A, PRTFDC1, WDR93, CFAP251, GPRC5B, SORCS3, CACNA1E, SORBS1, TEX26, ABCA2, NMBR, BRINP1, MAMLD1, DNAL1, CFAP206, CP, MAL, MYT1, CALB2, TMIE, SLIT1, VWA5B1, CCDC81, CCDC160, C10orf90, ACTN2, CIMIP6, PRRX2, HSPA12A, RBM24, KCND3, PLCXD3, PAQR6, DDX11, HSPB6, CA9, GULP1, DPF1, PALM3, LRIG1, CCL13, GYG2, AMOT, DENND2A, RALYL, SPAG6, SNAP91, SPOCK3, H2AC15, SLC8A3, DAO, TPPP, CFAP52, FAM229B, ARPP21, SLC14A1, ALDH1A2, NLGN1, LRRC74B, C4orf50, RGS11, RNASE3, NWD1, CAPSL, ZBBX, MEX3B, C1orf87, ILDR2, GABRG1, FHL1, DRC7, PMP2, SCRN1, CNTNAP5, DYNLT5, DRC8, AKAP14, MAP6, MLC1, CNTN2, SLC22A16, TUBB2B, ZBTB47, TEKT1, S100A1, UCHL1, SALL4, FAM169A, HSD17B6, DNASE1L3, TMEM132B, GALNT14, KCND1, MAP3K19, NR2E1, PRSS22, MCOLN3, ITPRID1, CNTNAP4, KCNA5, ROPN1L, RET, SAMD15, TNMD, NRXN1, HMGA2, COLGALT2, GRIA2, ECM2, IGSF9B, MLIP, DGKG, ZIM2, SLC30A3, TRPM8, PCDHA8, ATP1A3, SCIN, CFAP221, MTARC1, KLHL14, EYA1, SSPN, GAS2L2, PLA2G5, MYZAP, THSD4, LUZP2, GFRA2, SCGB1D2, CFAP58, PKNOX2, GSG1L, SERPINI2, LYPD1, VWC2, SLITRK2, PCDHB4, PCDH9, POPDC1, CHST6, CPNE6, TMEM52, RPH3A, PDE4B, CCNI2, RND2, MDK, ZNF521, MPDZ, DRP2, TMC3, FAM181B, ADORA1, UBXN10, PLAAT5, USP2, SCT, AQP5, ISL2, TTLL9, CFAP90, TOGARAM2, ZDHHC22, ATOH8, SCHIP1, CAPN13, TMEM132E, PCDHA5, KCNJ9, S100B, KLF15, SNPH, FADS1, KCNIP2, ADGRB2, PEA15, IGIP, SOD2, IFT70A, PSRC1, SIX4, CFAP184, TTLL7, SALL3, LHFPL3, FLACC1, C2orf72, PRDM16, ID4, RNF112, DNAH2, TRPC5OS, OTOGL, CDH4, ECE2, MORN3, AK7, PHYHIPL, CCDC85A, MAOB, CFAP126, NTSR2, WDR49, EFR3B, DCLK2, AHCYL1, SOX21, C11orf97, PCDH17, UST, RMI2, LGALS9C, PAMR1, MAPT, BAIAP3, CACNG7, SIX2, DRC2, FAM13C, NALCN, LRRTM3, DNER, GCK, KNDC1, DNMT3B, FA2H, MYRIP, SLC22A4, COL6A3, ARRDC4, COL9A1, STYXL2, MCF2, SALL1, CNTNAP1, DRC10, ADRA1A, GLUD2, GABRG3, SGCG, PIEZO2, SYT9, HSPB8, DNAH9, RIPPLY2, GRID2, FAM168A, TYRO3, DDAH1, APC, CNKSR2, CHST9, ITM2C, WSCD1, SOX2, LRRC8A, CCDC9B, GBX2, FGF12, KCTD8, GSX2, MEDAG, PCDHGB7, VGF, TUBB4A, RBP7, MRO, SLC7A5, ELMOD1, PLPP7, KLHL32, BPIFB1, PCDHA10, CRYAB, GABRA2, ARNT2, RAB7B, PCDHGA10, FOXD2, SALL2, CAPN5, TUBB1, KCNK15, DOCK3, PCDHGA1, HIPK2, GALNT8, DCX, P2RX6, NDRG4, TWIST1, SRARP, DYNLRB2, GLI3, HOGA1, UNC80, UCP1, TMEFF2, CDH2, NRCAM, PCDHGA11, NME5, CAMK2N2, L1CAM, ZNF365, APLN, LRFN5, OSR2, ADGB, NLRP1, GPR162, DPYSL2, TF, AKAP6, LRRC18, ALDOC, PLCH1, DCLK1, PGAM2, HPS3, PHLDB2, RASD1, HAP1, B3GAT2, DNAAF6, MAP3K7CL, NXPH1, CFAP97D2, C7orf57, PDE4DIP, KCNIP3, WDR17, OSR1, PCDH10, DTX1, PAPPA2, KIF5A, LRP1B, PABPC1L2A, PRR18, PLXNB3, SOX8, TNNC1, DNAH12, TMEM231, NTNG1, SCN1A, PRAP1, BHLHE22, CLCN4, CALML6, GPD1, EFHB, FAM187A, KCNA1, GPM6B, HCN1, TTR, FGF1, SYT16, CHDH, SPOCK2, GNG3, PHLPP1, AMER2, LRRC73, PAX6, LRAT, TMEM151A, CNTN4, NES, EFCAB12, SDR42E2, PTPRN2, MTCL3, SLITRK3, TLCD4, PHYHIP, NRXN2, DNAI3, MFAP3L, SEC11C, TEX15, MORN5, CGB7, SOX10, GRIA3, SH3GL2, GRIK2, ATP13A5, MARCHF3, CTXND1, SYN3, SLC24A2, SCD5, PLIN1, COL21A1, FAM184A, BMPR1B, ATP1A2, LMNTD1, NGEF, ZMYND12, NEBL, ANO5, MTURN, C10orf105, TMEM47, FABP6, METRN, SLC6A9, CPXM1, KRTCAP3, NTF4, CLIP2, SYT11, LRRN3, PCDHGC4, TMOD2, EEF1AKMT4-ECE2, ENHO, TSPAN11, DBX2, SHISA7, DPF3, GRIK3, OPALIN, ERICH3, VSIG1, RHPN2, TIMP4, MOG, NIM1K, PTCHD4, CARTPT, RND1, SHISA4, RAMACL, COL20A1, COL6A6, FRMD5, MAP1A, IL17RB, PEG3, OGFRL1, KHDRBS3, ELFN2, PCDHA13, SUSD5, BCO2, SPARCL1, NRG3, ANO9, ENKUR, WWC1, CFAP91, LGI3, LYNX1, SNAP25, RFTN2, PABPC5, BRINP3, DACT3, FNDC7, PCDHGB4, CFAP74, NGF, WNT8B, LRP2BP, TMC1, VASH2, DMD, CCDC74B, MT1M, ARHGEF19, ATP6V0E2, CAPN9, HES6, CFAP65, CXXC5, GDA, ANOS1, SERPINA3, GHRH, GPM6A, RIBC2, JAM2, FEZF1, CLEC18B, CIMIP5, DNAAF8, RAB6B, GALNT15, MMP16, COX4I2, NLGN3, SPTSSB, BCL11A, NOVA1, PCDHGB3, DPP6, TP73, GALNT13, GLIS3, PCDHA6, FSD1L, MT3, PYGM, CFAP141, AK1, ROM1, PALS2, HAPLN2, SAMD4A, MAN1C1, PREX2, LIX1, PCDHGA7, ATP13A4, MEOX1, DACH2, ITPKB, FAM171B, KCNN2, VAX1, PNMA8B, MYL3, LGI1, VWA3B, RTN1, RASGEF1A, C11orf87, VAT1L, PCDHGC3, CPE, RPS6KL1, BCAS1, CFAP276, PCSK1, NRXN3, CAST, DSCAM, FAM131B, DNAH7, CPT1C, PCDHGA6, PRLHR, SNTA1, DNAI2, LRRC9, GALNT17, GPR78, IGDCC4, ZCCHC12, DNAH5, ACSL6, SOX7, SCN4B, GMNC, SPMIP6, GRIA1, PLAAT3, RIT2, CABCOCO1, PLCB1, P2RY12, CAMKV, CRB1, PCDHGB2, OLIG1, DRC1, GNG13, THBS4, TMPRSS5, CFAP300, CFAP161, DGKB, SOX5, CFAP61, PTCHD1, SYNE1, COBL, LASP1NB, TTC9B, DAAM2, DPYSL5, FAIM2, MYBPC1, PSD2, HELLS, ANK2, ODAD4, DNAI7, MOBP, CFAP53, FLNC, CERS1, PRSS54, GPR75, BTBD17, GPHA2, SLC7A11, CDH20, CYSLTR2, MAGI2, ST8SIA6, CCDC40, ASCL1, NKAIN2, FADS2, GDPD2, RIPPLY3, SOX6, MYLK3, CTXN1, EDARADD, NCAM1, FLRT1, PAX9, SYNM, SLC5A5, PPP4R4, PCDHA1, ASTN1, NPTXR, EFHC2, PPP1R1C, CSMD1, FRMD3, TNIK, TTC34, ST8SIA5, DSEL, GAREM1, RNF180, SYN2, LIMCH1, SPINK2, CTNNA2, FGF2, SYT14, NKX2-2, PPP2R2B, HYDIN, PCDHA12, KCNJ5, HTR2C, HPSE2, RSPH1, FIGN, TCEAL6, POU3F4, GDF1, PCDHGA9, ADM2, DNAI1, PPM1E, ASPNAT, PCDHGA3, ACBD7, ASTN2, RGMA, FMN2, RGS22, PDE8B, PLPPR4, CACNA1A, SLAIN1, PON2, KBTBD11, PCDHA4, GALNT16, GABBR2, GPR37L1, RNF157, PCDHA9, CCDC170, SCN7A, ADCYAP1R1, PDZD4, CRLF1, BLM, MDGA2, TESMIN, FRMPD3, SLC1A2, ERBB4, B4GALNT1, KIAA2012, ACOT1, LRRC34, DAW1, GRB14, COL22A1, RYR1, SYNDIG1, CLDN10, MMD2, RAMP1, SLC15A2, FEZ1, LMNTD2, ARMC3, APC2, ROR2, OSTN, IQGAP2, GAST, KIF19, BAALC, PCDHGA2, AZGP1, KCNJ11, SYT4, RADX, GPR135, MYH7, CRABP2, LTF, CFAP46, MAPK4, LINC02798, ZNF474, MYO16, KCNMB4, PLCD3, ZDHHC15, GATA6, APLP1, PABPC4L, PACSIN1, RNF182, LMO3, RHOBTB3, SLC39A12, NOS1AP, TJP2, KCNQ3, ANKRD66, ENO4, GRIN2A, FAM135B, AGT, TNFSF15, ELAVL3, LGALS9B, CORO2B, ADCY8, USH2A, TSC22D4, KNCN, MEGF6, SORCS1, OSBPL11, LIFR, SPX, SHOX, RAB41, PRR32, RASL12, PIRT, OLIG2, BCHE, CDCA7, KCNE1, FUT9, SLC38A3, PPP1R3C, NACC2, PPP1R17, KCNB1, VXN, SLC6A4, TCF21, CLVS2, SLCO1C1, FAM216B, NAA11, KCTD4, NKX3-2, PCDHA2, RASGEF1C, RLBP1, TSTD1, CEND1, NDRG2, C1orf94, VAV3, DNAH6, NTRK3, CPZ, SOWAHA, DTNA, KCNA2, LFNG, RIIAD1, LAMB1, CCDC163, CSMD3, PHKG1, MEGF11, SPRY1, SLC22A17, CDH10, GFAP, CCDC184, CFAP96, NSG2, PLPPR5, ALDH1L1, EPCIP, LRRC17, KIF5C, CCDC13, LRRC71, ASRGL1, SLC51B, SPATA17, PCDHGA8, CNIH2, VWA3A, IGSF11, SNCA, KIF1A, ZEB1, HEPN1, ZCCHC24, CBS, GRAMD2A, VSIG2, KCNN3, HEPACAM, HHATL, PCDHGB5, PNMA8C, GPT, TPPP2, KCNH2, SIX1, CLDN5, CCBE1, NACAD, NKAIN4, MYOM1, HS3ST1, NCAM2, CKB, DNM3, SPECC1, DNAAF19, ENTREP1, CCDC89, SLC4A4, NFASC, BBOX1, PIPOX, FTCD, SNORC, FGD5, KY, COL5A1, C6, SLC25A18, TRIM9, PRKD1, KCNE5, CFAP45, KCNJ15, SLC23A3, JPH4, GRAMD2B, NCAN, RTL9, TMEM74, NAP1L3, SLC6A6, SFRP1, LRRC4C, NEK5, VSTM2A, B3GALT1, CNDP1, STXBP5L, ABAT, F7, CAB39L, RGS6, ESRRG, CNGA3, RTP1, ADCY2, ACTC1, GATM, ADIG, CNTF, HPR, ACY3, VSTM2L, SFXN5, ANKRD45, TNFRSF18, GLDC, B3GAT1, MMP23B, EXOC3L4, EBF3, FRMPD2, DYDC2, LGI4, PPIL6, IQUB, IL13RA2, ITGA7, MTTP, DNAI4, TMEM59L, MPP2, CCDC190, GAP43, ABCA3, NEXMIF, ESPNL, APLNR, SEC14L2, ADGRA1, GABRQ, RAB39B, CSPG5, GPR17, TPST1, LRRC4B, AQP4, QKI, SEPTIN3, CYP2U1, CA10, CRABP1, TNR, PCDHGA12, MEGF10, FBLN1, TMEM232, PROB1, BMP5, SMIM45, FOXA1, KCNJ10, GRIP2, SH3BGR, TTYH1, UNC79, LRRTM4, ZDHHC14, FAM47E, C6orf118, CFAP210, SYBU, PCDHGB6, IL12RB2, GET1-SH3BGR, DNAJC12, CDHR4, GLT8D2, ADARB2, KCNQ2, C1orf226, REEP2, ARHGEF26, GLRB, CAP2, C10orf67, ABCD2, C1orf198, CHI3L2, GPR158, ATRNL1, CATIP, CFAP47, DNAJC6, TRABD2B, LRRC2, TCEAL7, CFAP100, TOX, GRIN2C, DNALI1, IGSF5, GRID1, RAD21L1, POU3F3, GUCY1A2, KLHDC8A, AGBL4, LSAMP, NYAP1, NPAS3, RPE65, TMEM255A, RGN, CDC42EP4, EXTL1, MAG, KCNJ16, PCOLCE, KIAA0408, CMYA5, KLHL4, GPR88, USP46, RGS9, KIAA1549L, KIF6, GNAO1, PACRG, MDH1B, DRC9, SLC4A8, CFAP43, HOATZ, ANKFN1, EBF2, SRPK3, CNTFR, SPATA22, RFX4, ITGB8, CRB2, CX3CR1, BNC2, MASP1, CCDC181, PLEKHB1, WASF3, FBXO2, RYR3, C1QL2, PCDHAC1, NOVA2, FCGBP, ZCCHC18, NTRK2, MTSS2, SCRG1, DOK5, RAB30, CYP4F11, DIRAS2, POU3F2, DEFA5, DPYSL3, VSX1, SPEF1, NTF3, PDE1C, FXYD2, CYP46A1, PHACTR3, BCAN, SATB2, MAP1B

Column: Table6.xlsx-TableS6_ProbesDistintictPattern-Table_S6_List_of_263_genes_that_have_at_least_one_CpG_interrogating_the_trabscription_regulatory_region_TRR
Genes (226): ADI1, SCNN1A, NEDD9, KRT6A, SMOX, F13A1, TAS1R1, S100A4, C2orf80, PLEKHG3, NCK2, ANXA11, KLHL9, CYFIP2, PRSS54, ANKS1B, RAD23B, THEMIS, DMTN, PKNOX2, CCDC177, PLPPR5, RAPGEF2, BHLHE40, ATF7, GLYCTK, LPAR1, STK40, PIK3C2B, PLEC, CELF6, ARPP21, TIGD4, CTRB1, USP44, TANK, PRKCZ, CAMK2A, DOK1, NNMT, KLHL25, TXK, TIAM2, ENTPD1, INSC, AMPD3, NPPA, DTNA, ADARB1, NFASC, RGS22, NEU4, ACSS1, GFOD1, NACC2, UGT8, DAAM1, CLDN14, NOL9, ACSBG1, ASAP1, FAM234A, MTF1, ARL5C, LEMD1, PDPN, RBFOX3, TRAK2, DAB1, CCDC70, GAL3ST4, KCNIP2, C1orf94, CDK14, ARL5A, AHDC1, ARHGAP33, CYRIA, IL1R2, ZNF710, AKAP1, MS4A6A, TRAK1, FAM168A, LRRN2, TANC1, PHF21B, ALDH4A1, TGFBR3, HHAT, TMCC2, NPHP4, FAM107B, RP1L1, BACH2, WDFY4, CDH4, SEMA6D, SYNPO2L, RERE, LRRC32, SOX5, PRR11, SNAP91, KCNN3, EIF4E3, SYTL2, ADGRG1, GPM6A, TUB, ZBTB18, PAQR6, ZFHX3, DIPK1A, TNS3, C5orf24, LAMC1, TIAM1, COLGALT2, BSCL2, GBP6, IKBKE, SLAIN1, STON1-GTF2A1L, DEFB1, RASGEF1C, PRR5, FLOT1, BEST1, PIK3R6, PTPRE, TPST2, CD2BP2, CPEB4, SGMS1, FHL2, S100B, HEPACAM, CAPS, RGS12, CHST8, KIAA1217, ASCL4, GNG3, PLEKHG5, ST18, NLRX1, TIFAB, DHCR24, FOXP1, PCBP4, THEM5, DOP1B, PDZRN4, RTP1, ALDOC, TAOK3, GRM4, FAM107A, TACC2, KIAA0513, CASKIN2, SCN1A, SPARC, PHACTR3, WNT2B, TIMP4, APBB1, PPP2R2B, SYNDIG1, PCNX4, COL12A1, ZNF662, GPR162, RAI1, PEA15, CHRM3, IFI27, GPR132, PRR7, ESM1, SLC16A3, RASSF4, GPRIN1, SLC45A3, CPQ, GOT1L1, PRSS55, THBS2, FABP7, ARHGEF3, COQ8A, PRAME, MAPK10, MAP2, C10orf120, TBC1D16, ABAT, MAPRE2, CRYBB2, ANGPTL2, LRRC4C, TSPAN11, MARCHF3, FCHO1, LOXL3, MATN1, NRIP1, PTGR3, IZUMO1R, TNXB, PRRX2, PRKACA, RREB1, IFITM1, TMEM169, KCNA2, NEK6, MAPRE3, GFAP, ZBTB20, GLIS3, SLC1A2, CD36, SRL, LARP1B

Column: Table8.xlsx-Table_S8B-Unnamed_5
Genes (190): PCDHGC5, S1PR3, SOX5, MEGF10, TNR, APLNR, MEOX1, NDRG2, GFAP, CDH4, NTF3, P2RY12, FAM181B, AQP4, HS3ST1, KLHL32, PEA15, NRCAM, EYA1, MAPK4, TMPRSS5, ARPP21, SYNDIG1, BSCL2, PLCH1, LYSMD2, GRIN2B, FGF1, S100A13, GAP43, PLEKHB1, DPYSL5, SOX10, LMO2, ABAT, PCDHGC4, ZHX3, TIMP4, TSPAN11, NRXN1, MYT1, USP46, SORBS1, KIF6, SPOCK2, REEP2, STMN4, RIT2, GPR17, LIFR, CAPN13, CFAP251, TJP2, FADS2, BLM, ALDOC, PHACTR3, PIRT, CAPS, KIAA2012, KCNJ16, SLC47A2, RAMP1, TMOD2, MTCL3, TNFRSF18, COLGALT2, WSCD1, RTP1, ESRRG, DTNA, CHI3L2, LRRC4B, NIM1K, S100A1, WASF3, AKAP6, GPRC5B, FAM168A, CCDC170, MAPT, FAM181A, CRB2, LRRN3, DACT3, PPP2R2B, PEG3, KCNA2, SLAIN1, BCO2, RNF182, PSD2, KLF15, LRRTM4, BMPR1B, SMOX, BAALC, RASGEF1C, MAP3K7CL, ALDH1L1, PHLDB2, NPAS3, S100B, PLPPR5, GPR37L1, CDC42EP4, OSR1, TPPP3, PCDH9, CXXC5, UCHL1, PRSS54, SLC1A2, TRIM9, EPCIP, FRMD5, CP, KCNJ10, ARNT2, SLC38A3, ELMOD1, GNG3, SOX6, FABP7, KCNIP2, LRRN2, SLC39A12, MARCHF3, BCAN, SEC14L2, JAM2, HEPACAM, GPT, GRIA1, DDAH1, FAM107A, ATP13A4, CLU, PCDHGC3, GPR162, GLIS3, THBS4, RNF112, EXTL1, SCRG1, SCN1A, CPEB1, GLRB, PABPC4L, NTNG1, CX3CR1, FOXJ1, ACTC1, PTPRN2, PPP1R3C, DTX1, LSAMP, CCDC81, PNMA8B, AGT, MEGF11, ANKS3, GULP1, CMTM5, HELLS, NSG2, SCG3, ATP1A2, PAQR6, KCNN3, RGS22, ACSL6, NFASC, IL17RB, SLC25A18, GPM6A, C1orf94, C1orf198, B3GAT1, JAKMIP1, PKNOX2, C2orf80, LMO3, SPARCL1, SNAP91, CHDH, KLHL23, NOL4, DNAH2, ANKFN1

Column: Table9.xlsx-Table_S9B-Unnamed_1
Genes (446): CCDC40, SIX1, LHX2, GRIA1, SYT4, SCN3A, TNIK, BCHE, KIF19, ZEB1, PCDHAC1, SLC22A16, KCNB1, UCHL1, ADORA1, CFAP221, WASF3, NOS1AP, GAS2L2, DNAH5, PLCB1, FMN2, KNDC1, ATP1B2, SPA17, KCND1, CNTN2, CFAP61, PCDH17, PCDHA2, ITM2C, TUBB2B, KCNMB4, LAMB1, ZDHHC15, LGI1, KCND3, PCDHGB1, DNAI3, CFAP251, CIBAR2, SLITRK3, LRRC4B, IFT70A, DYNLT5, FEZ1, NFASC, JPH4, GPR17, HYDIN, DTX1, NGEF, PCDHGA6, BRINP3, SOX6, S100B, CACNG7, NTN1, CFAP54, NCAM1, GRIK3, CFAP45, ENKUR, KLF15, NRXN1, DCLK1, MBP, LRFN5, PCDHGB7, GLRB, PCDHGA12, SPAG6, AGT, NLGN1, PCDHA7, MMD2, SOX1, PCDHA8, PCDHA11, TPPP2, PCDHGA4, ROPN1L, CNR1, CLIP3, GABRG1, GLRA2, CX3CR1, CDHR4, NRXN2, NRG3, LGI4, USP46, DNAH12, PCDHA12, CSMD1, DNAH7, PCDHA13, GCK, CFAP53, PCDHGA1, LRRC55, GBX2, ERBB4, ISL2, TTBK1, PCDH10, DNAAF3, BMPR1B, SLC9C2, HAP1, PLXNB3, SLC7A5, RET, KCNJ10, OPALIN, KCNA1, LRRN3, SOX3, NTF4, GRID2, KCNJ11, PCDHB4, NDRG4, SCN1A, DNAH2, PCDHGA9, ATP1A2, CAMKV, SNTA1, P2RY12, DNAI4, PCDHA6, DNER, GATM, PCDHGA11, MAPT, PCDHGC3, TOX, CLDN10, POU3F2, BRINP1, CTNND2, DNAAF6, PCDHA5, KIAA0319, CFAP46, DSCAM, CNKSR2, IGSF11, LRRC4C, GABRA2, ZBBX, NLGN3, NME5, EFHC2, CADM3, ACTN2, SLC39A12, MPP2, FGF12, BCAN, DCDC2, PCDHGC5, EYA1, NRXN3, ZMYND10, CATIP, OLIG1, FOXJ1, GABRB1, PCDHGB2, KCNK15, OFD1, SCN4B, KCNE5, KCNA5, GMNC, SLIT1, PCDHGA5, KCNN3, KCNA6, RIT2, PCDHGA3, FEZF1, GRM5, PAX6, RNF19A, FA2H, DPYSL2, GAP43, VSTM2L, PCDHGB5, C1QL1, DRP2, SFRP1, SLC6A4, TPPP3, COBL, TMOD2, SLC4A8, SPAG1, PSRC1, KCNG1, ROR2, SLC6A6, TMEM231, B3GAT1, CLDN5, VGF, PCDHA10, SYBU, DNAH6, HES6, CNTF, GABRG3, RFX4, CLCN4, DNAI2, DAW1, BCO2, TTLL9, SOX8, SCT, SPECC1, CFAP58, SLC24A2, FXYD2, SPARCL1, ADGRL3, MAGI2, RAB3IP, PDE8B, ENO4, PCDHGB3, PCDHA4, GABRQ, ADCY8, KCNJ5, CFAP184, NALCN, DPYSL3, KCNJ16, CSMD3, PRKD1, ARX, KIF6, RGN, GLI3, SYN3, HCN1, KCNIP3, SIX4, SLC7A11, VASH2, CNTN5, FAM107A, KCNA2, JAKMIP1, PCDHGB6, PLPPR5, KCNQ2, CADM2, GPM6A, AKAP6, AQP4, CFAP206, SNCA, NTRK2, GFAP, MAP4, ADRA1A, JAM2, PLPPR4, CFAP263, SHISA7, SNAP25, PCDHAC2, APLP1, GPRC5B, CFAP43, FOXA1, KIF1A, PLP1, MDK, DRC1, SCN9A, PCDHGA8, CSPG5, MAP1B, KCNIP2, HOATZ, SLC6A9, CDH4, GRIK2, KCNJ9, TEKT1, GPR37L1, PCDHA9, CIMAP3, SOX10, L1CAM, CNTN4, SLITRK2, SLC24A4, DYNLRB2, CCDC13, NTF3, GRIN2C, ASCL1, SHISA9, DMD, HMCN1, DGKG, CALB2, CRB1, ODAD4, NCAM2, MAL, CNTNAP4, DNAH9, TNR, P2RY1, CDH20, ACHE, RND2, KY, PPP1R1B, PTPRZ1, KCNE1, BAIAP3, CDH10, POPDC1, DPP6, CLU, NOVA2, EFNA5, KCNQ3, KIF5A, RNF112, MCF2, SOX2, CFAP126, CFAP47, PIEZO2, RAB39B, LRRTM3, SOD2, DNAL1, B4GAT1, SLC4A4, PCDH9, CFAP74, PACSIN1, ODAD1, FHL1, PCDHGA7, BCL11A, CFAP65, GRIN2B, DRC7, ATP1A3, CYP46A1, PCDHGA10, VWC2, PCDHGB4, UST, TPPP, NTRK3, DNM3, CNTNAP1, GRID1, ANOS1, DRC9, SPEF1, ZNF365, CDH2, CACNA1A, PCDHGC4, MT3, ABCA2, CNIH2, CFAP161, ANK2, SYNDIG1, CACNG8, METRN, SLC8A3, CFAP91, DNAAF19, CADM4, MAG, ABAT, CFAP52, RSPH4A, SIX3, AGBL4, DCX, UBXN10, SORCS3, RSPH1, VAX1, KCNH2, BRINP2, CFAP100, PCDHA1, DRC2, OLIG2, DAAM2, NRCAM, PCDHA3, TP73, GRIA3, FGF2, NTSR2, FUT9, CRB2, IQUB, BMP5, KCNN2, CRABP2, DGKI, NTNG1, MAP1A, KIF5C, SYT11, PPFIA2, DPYSL5, DNAI1, RGMA, GRIN2A, NPTXR, GSX2, SPOCK2, KCNJ15, NGF, PCDHGA2, NR2E1, MAP6, PTCHD1, DNAAF8, GPR88, CTNNA2, ID4, P2RX6, NKX2-2, SCN7A
